Paper: PMC12391062
Gene lists read by software from the paper's tables and supplementary files (Rummagene). Names were converted to human gene symbols, whatever the organism studied; row order is not kept.

Column: fimmu-16-1601423.nxml-Table_3-Cellular_function
Genes (17): LILRB3, CXCL10, CCL4, TNF, ITGA5, CCL3, LILRA3, ICAM1, CXCL11, TNFAIP6, IL6, GBP5, PDGFB, IL1RAP, NLRP3, SOCS3, CX3CL1

Column: Table1.xlsx-Table_3-Table_3_Differentially_expressed_genes_DEGs_Fusobacterium_High_Low
Genes (82): PLAU, TLR2, TRAF1, HAVCR2, SOCS3, CXCL1, IL18RAP, TNFAIP6, STAT6, PDGFB, FCGR2A, CLEC4E, IRAK3, IRF5, ZEB1, CXCL10, LILRA5, IDO1, PTAFR, MSR1, CD82, TNFAIP3, CXCR2, NFKB2, CCL3, CLEC4A, CX3CL1, NFKBIA, CSF3R, LCP2, ITLN2, LILRB2, MIF, PDGFRB, C1R, ITGAM, S100A9, CSF2, ITGAX, CCL4, IL1RN, CXCL11, PTGS2, MAP4K4, CLEC5A, CD40, TAP1, CCR1, ITGB2, ITGA5, LILRA3, FN1, CDKN1A, TNFRSF10C, CXCL2, THY1, BCL6, GBP5, CD274, CCL2, MME, IL6, PRF1, GNLY, TNF, IL1RAP, CXCR1, CXCL8, LILRB4, TLR8, DEFB4A, IL1B, CD86, S100A8, FCGR2B, SPP1, LILRB3, BST2, NLRP3, CD80, CCL18, ICAM1
